Source: Rummagene, which extracts columns of genes from supplementary tables. Genes are given as human symbols even where the study used another organism, and not in the table's order.

Genes (505): ABCA3 ABCC4 ABCD2 ABL1 ABLIM1 ACSS1 ACVR2A ACVR2B ACY3 ADA ADAMTS17 ADARB1 ADCY9 ADGRA3 ADGRB2 ADTRP AGFG2 AGPAT4 AGPAT5 AHNAK AIFM2 AIRE AK5 AK8 AKAP5 AKAP7 AKR1B1 AKR1C3 ALS2CL AMIGO1 AMOT ANKH ANKRD16 ANKRD36 ANKS6 ANXA2 ANXA4 AOC1 AOPEP APBA2 APBB1 APLP1 APOH APOL3 ARHGAP17 ARID5B ARK2C ARL4C ASAP3 ATIC ATP10A ATP6V0E2 ATXN7L1 AXIN2 BACH2 BAG3 BCL11B BCL2 BCL7A BDH1 BIN1 BMP1 C10orf143 C11orf71 C12orf42 CA3 CACNA1I CACNA2D2 CAMK2D CAMK4 CAPN5 CARD11 CATSPERB CBLB CCDC102A CCL5 CD247 CD248 CD3E CD5 CD6 CD81 CD84 CDC42BPB CDC50B CDKN1C CEACAM21 CEP126 CEP85L CERCAM CFAP70 CFAP99 CHCHD6 CHD6 CHI3L2 CHLSN CLCN1 CLIP4 CLOCK CLSTN1 CORT CPLANE1 CRABP2 CRIP2 CRTAM CRTC1 CRTC3 CRYBG3 CX3CL1 CYB561 CYFIP1 CYTH3 DCD DCHS1 DDHD1 DDR1 DDX10 DEPDC7 DGKE DIPK1A DLG5 DMTN DNAJC11 DNAJC18 DNAJC24 DOCK10 DPH5 DPP4 DPT DRC10 DTX1 DZIP3 EEIG1 EHD3 ENG EOMES EPHA2 ERBB3 ERN1 ETS1 EVA1C EXT1 FAAH2 FAHD2B FAIM2 FAM117B FAM135A FAM171A1 FAM3C FASLG FBXL8 FBXO17 FBXO31 FBXO32 FCGBP FCMR FGF17 FGF8 FGF9 FLI1 FOXJ1 FSIP1 FUT8 FYCO1 FYN FZD2 GARRE1 GATA3 GDPD5 GGACT GH1 GIMAP1 GIMAP5 GIMAP7 GIMAP8 GLB1L3 GLYAT GNGT2 GPA33 GPR176 GPR55 GRAMD2B GRAP2 GRK4 GRK5 GSTM4 H2AC25 H2BC26 HERC6 HIVEP2 HLCS HOXB2 HOXB4 HOXB9 HPCA HS3ST3A1 HS3ST3B1 HSF4 IBA57 ICA1L ICOS ICOSLG IFT38 IFT80 IGSF9B IKZF3 IL21R IL24 IL2RA IL2RB IL7R INF2 INPP4B ITGA3 ITK ITPR3 KANK2 KCNA3 KDM2B KIF16B KIF21A KISS1R KLF9 KLHL3 KPNA5 KRT73 KRT77 KRT78 LBH LCK LDLRAD4 LEF1 LHX4 LIMA1 LIMD1 LLGL2 LMTK3 LOXL2 LPIN1 LPO LRP2BP LRRC27 LTBP4 LY9 LZTFL1 MAL MAML2 MAN1C1 MAPDA MAPT MBNL2 MCUB MFGE8 MFHAS1 MGAT5 MICAL2 MID2 MIER2 MINPP1 MLLT3 MMP11 MN1 MOB1B MPRIP MRM1 MSI2 MTA3 MTAP MTHFD1L MYBL1 MYH10 MYOZ2 MYZAP NAGPA NCK2 NDRG2 NELL2 NEURL1 NFATC2 NIBAN2 NIPA1 NKD1 NKPD1 NLE1 NLRC3 NMT2 NOG NOL4L NOP14 NPAS2 NRN1 NUP210 NUS1 NYAP1 OBSCN OGFOD3 OPN3 OSBPL3 OTUD7B OXNAD1 PACS1 PARVB PC PCBD1 PCCA PCNX2 PDE3B PDE9A PDGFB PDIA4 PDK2 PEBP1 PEMT PEX14 PHYH PHYHD1 PIAS2 PITPNC1 PITPNM2 PKIA PLA2G2C PLAAT3 PLBD2 PLCG1 PLCH2 PLCL1 PLCXD2 PLEKHA1 PLIN2 PLXDC1 PNMA1 PNPLA7 POLR1A PON2 POU6F1 PPARGC1B PPFIA3 PPM1K PPP1R13B PPP1R16B PPP3CC PRF1 PRH1 PRKAR1B PRKCA PRKCQ PRR5 PRR5L PRTFDC1 PRX PSMA1 PSMG4 PTCH1 PTK7 PTPN4 PZP RAMP1 RAP2A RAPH1 RASAL1 RASGRF2 RASGRP1 RBMS1 RCAN3 RFLNA RFTN1 RGMB RGS10 RGS12 RGS3 RHBDD1 RIMS3 RLN3 RNFT2 RPP40 RPS6KA2 RPTOR RTKN2 RUFY3 SARDH SBK1 SCFD2 SCML4 SELENBP1 SEMA4C SERINC5 SFMBT2 SFTPC SGPP1 SHANK3 SHQ1 SIRPG SKAP1 SLAMF6 SLC12A8 SLC16A10 SLC25A15 SLC25A19 SLC26A11 SLC2A1 SLC30A4 SLC41A1 SLC41A3 SLC4A5 SLC5A11 SLFN12L SLFN5 SNCB SNPH SNTA1 SNX25 SORBS3 SOX12 SOX13 SPATA20 SPATA6L SPIDR SPIN3 SPON1 SSBP2 SSBP3 SSTR3 ST3GAL5 ST6GAL1 ST6GALNAC6 STAP2 STARD9 STAT4 STING1 STMN3 STXBP1 SUCLG2 SUN1 SYN2 TAAR1 TAGLN3 TBCD TBCEL TBX21 TC2N TCEA3 TCF7 TESPA1 TET1 TFB1M TGFBR3 THEM4 THEMIS TIAM1 TIMD4 TLE2 TLE6 TMEM139 TMEM260 TMEM54 TMEM8B TMTC4 TOP6BL TPCN1 TPK1 TRAF5 TRAT1 TRIB2 TRIM2 TRIM54 TSC22D1 TSEN54 TSHZ1 TSHZ2 TSNARE1 TSPAN15 TSPAN18 TTC39B TTC39C TTN TULP3 TULP4 UBE2Q2 UNC5B URB2 USP40 USP44 USP46 UST VANGL2 VIPR1 VWA8 WARS2 WNT7A XKR6 ZAP70 ZBTB10 ZBTB16 ZC3H12D ZFPM1 ZMYND10 ZMYND11 ZNF30 ZNF541 ZNF609 ZNF683 ZNF783 ZNF827 ZNRF3 ZXDA
Column: 41467_2026_72543_MOESM5_ESM.xlsx-genes_with_diff_epi_signature-down_regulated

Genes (1557): ABCA1 ABCA13 ABCA5 ABCA7 ABCC5 ABCC6 ABCD1 ABHD12B ABHD16A ABHD4 ABHD5 ABTB2 ACAA1 ACAD10 ACAD11 ACIN1 ACOT9 ACP3 ACSL1 ACTMAP ACTR2 ACTR8 ADAM15 ADAM17 ADAM19 ADAM28 ADAM8 ADAM9 ADAMTSL4 ADCY4 ADGRE1 ADGRE2 ADGRE3 ADGRE5 ADGRG3 ADM ADPGK AFF2 AGAP2 AGGF1 AGO1 AGO3 AGPAT2 AGPS AGTPBP1 AHSA1 AICDA AIDA AKTIP ALDH3B1 ALKBH1 ALOX5AP ALPK1 ALPL AMZ2 ANAPC7 ANGPTL1 ANKDD1B ANKRD13A ANKRD13D ANKRD2 ANKRD33B ANKRD34B ANKRD49 ANKS1A ANPEP ANXA3 ANXA9 AOAH AP1M1 AP3D1 AP4E1 APAF1 APLN APLP2 APOBR APPBP2 APPL2 ARAP2 ARAP3 ARFGAP2 ARHGAP19 ARHGAP24 ARHGAP26 ARHGAP4 ARHGAP45 ARHGAP9 ARHGDIA ARHGEF17 ARHGEF18 ARHGEF28 ARID4B ARL11 ARL2BP ARL6IP1 ARL6IP6 ARPC1A ARSG ASAH1 ASB14 ASB8 ASH2L ASL ASPDH ASPH ASRGL1 ATF2 ATF6 ATF7 ATG2A ATG7 ATP11A ATP23 ATP2A3 ATP2C2 ATP5F1B ATP6V0A1 ATP6V0B ATP6V1G2 ATP6V1H ATP7A ATXN7L3 AUNIP AURKA AVIL AVPR2 B2M B3GNT5 B4GALT5 BAG1 BAG4 BASP1 BAZ1A BAZ2B BCAM BCAS2 BCAS3 BCAT1 BCL10 BCL2L11 BCLAF3 BCORL1 BEST1 BICRA BID BIRC6 BKGD BLOC1S1 BLTP1 BLTP3B BMP2K BMX BPI BPNT1 BRAP BRCA2 BRIP1 BRMS1 BROX BRPF3 BST1 BST2 BTG2 BTNL8 BUD13 BUD31 BYSL BZW1 C11orf21 C11orf42 C15orf40 C18orf54 C19orf25 C19orf38 C1orf116 C1orf122 C1orf226 C1orf56 C3orf62 C4BPA C4BPB C5AR2 CA4 CAB39 CACNA1D CACNA1E CACNG6 CACUL1 CAMKK1 CAMTA2 CANT1 CAPN7 CAPNS2 CATIP CBFA2T3 CBX3 CCDC125 CCDC15 CCDC170 CCDC174 CCDC88A CCDC88B CCL24 CCNB1 CCNB2 CCNDBP1 CCNG1 CCNH CCNI CCNL1 CCNYL1 CCPG1 CCSAP CCT4 CD2BP2 CD302 CD55 CDA CDC25A CDC25C CDC6 CDCA2 CDCA7 CDCA8 CDH4 CDK11A CDK11B CDK12 CDK14 CDK2AP1 CDK5RAP1 CDV3 CEACAM19 CEACAM3 CEACAM4 CEACAM6 CEACAM8 CEBPB CEBPZ CENATAC CENPE CENPL CEP152 CEP162 CEP295 CEP295NL CEP44 CEP55 CEP78 CFAP119 CFLAR CFP CHAF1A CHCHD5 CHD4 CHDH CHEK1 CHKA CHMP5 CHORDC1 CHP1 CHPT1 CHRNA10 CHST15 CHTOP CIT CKAP2L CKAP5 CKLF CLCN4 CLEC12B CLEC16A CLEC1B CLEC5A CLIC1 CLIP1 CLK2 CLPB CLPTM1 CMTM1 CMTM4 CNGA4 CNOT1 CNOT11 CNOT3 CNOT7 CNTLN COCH COG4 COLGALT1 COP1 CORO1C COTL1 COX5B COX6A2 CPA3 CPB1 CPD CPEB2 CPEB3 CPNE9 CR1 CREBRF CRISP3 CRK CRNKL1 CSAD CSF2RA CSF2RB CSF3R CSGALNACT2 CSNK1A1 CSNK1G2 CSNK2A2 CSTA CSTF2 CTBP2 CTBS CTNNAL1 CTPS2 CTR9 CTSC CTSS CUEDC1 CUL9 CXCL6 CXCR1 CXCR2 CXorf65 CYBB CYBC1 CYBRD1 CYP26B1 CYP27B1 CYP2C8 CYP4F2 CYRIA CYSTM1 CYYR1 DAAM2 DACH1 DAPK1 DAPK2 DAPK3 DAPP1 DARS2 DCAF11 DCAF12 DCLRE1C DCP2 DCTN2 DDAH2 DDOST DDX1 DDX23 DDX39B DDX3X DDX43 DDX50 DDX52 DDX60L DEDD2 DELE1 DENND2C DENND3 DENND4B DENND5A DENR DEPDC1 DERL2 DGAT2 DGKA DGKG DHRS9 DHX34 DHX38 DLGAP5 DLK2 DMXL2 DNAJA1 DNAJA2 DNAJB11 DNAJC2 DNASE1L1 DNMBP DNTTIP1 DNTTIP2 DOCK2 DOCK5 DOCK8 DPH3 DPP9 DR1 DRAM1 DUSP12 DUSP6 DYNLRB1 DYSF DZIP1L EAF2 EAPP ECHDC3 ECT2 EDRF1 EEIG2 EEPD1 EFCAB11 EFHB EFHD2 EGLN2 EIF2S3 EIF3D EIF4A3 EIF4G2 EIF5 ELF3 ELL ELOB EMC7 ENC1 ENDOU ENTPD1 ENTPD7 ENY2 EPDR1 EPG5 EPN1 EPRS1 ERCC3 ERCC6 EREG ERLIN2 ESRRA ETFB ETHE1 EVI5 EXOC6 EXOSC1 EXOSC4 EYA3 F5 FADD FAM114A1 FAM114A2 FAM120AOS FAM13B FAM151B FAM168B FAM177A1 FAM177B FAM20A FAM216A FAM53C FANCD2 FANCM FAR2 FBRS FBXL22 FBXL5 FBXO40 FBXO6 FBXW5 FCAR FCGR2A FCGRT FCN3 FCRLB FEM1C FERMT3 FFAR2 FGD3 FGD4 FGF13 FHL3 FICD FIRRM FKBP9 FLII FLNA FNBP4 FOS FOSB FOXO4 FOXP3 FPR1 FPR2 FPR3 FRAT2 FRY FSD1L FTH1 FUZ G0S2 G6PD GAA GAB1 GAB3 GABARAPL1 GABPA GADD45G GALNT3 GANC GAPT GAPVD1 GAS7 GATC GDE1 GDI1 GHRL GIN1 GINS2 GIT2 GK GLB1 GLI1 GLRX2 GLT1D1 GLUL GMFG GMPR2 GNG10 GNG7 GNL2 GNL3L GNMT GNPDA1 GNPTG GNRH1 GOLIM4 GON4L GP9 GPAT3 GPATCH2L GPCPD1 GPKOW GPR107 GPR141 GPR160 GPR171 GPR34 GPR4 GPR65 GPSM2 GPX3 GPX4 GRIK5 GRIPAP1 GRN GRPR GTF2A1 GTF2A2 GYS1 H3-3A HADHA HADHB HAPSTR1 HAS1 HCAR3 HCCS HCFC2 HCK HCLS1 HDAC6 HEATR5B HEATR6 HECTD1 HECW2 HELZ2 HERC4 HERPUD1 HEXB HGS HHEX HIF1AN HIPK3 HLA-E HLX HMGXB4 HMMR HNRNPH3 HNRNPK HNRNPL HNRNPLL HNRNPUL1 HOMER3 HP1BP3 HPS3 HRH2 HSD17B4 HSDL2 HSPA1B HSPA1L HTATSF1 HTRA3 HTRA4 HYCC2 IARS2 ICA1 ICAM1 IDH1 IDS IFI16 IFI30 IFIT2 IFNAR2 IFNGR2 IFT20 IGF2R IGHMBP2 IHO1 IK IKBIP IL13RA1 IL17RA IL17RB IL17RE IL18 IL18R1 IL18RAP IL1B IL1R1 IL1R2 IL1RN IL27 IL36R ILDR1 IMPA2 INAVA INHBA INPP5K INTS2 IP6K1 IPCEF1 IPO4 IQCE IQGAP3 IRAG1 IRAG2 IRAK3 IRF1 IRF9 IRGM IRS2 IST1 ISY1 ITGA9 ITGAL ITGAM ITGB2 ITM2B JDP2 JMJD6 JPT1 KANSL1L KATNAL1 KCNAB1 KCND1 KCNE3 KCNE5 KCNH3 KCNJ15 KCNJ2 KCNK5 KCNK7 KCTD7 KCTD9 KDM1B KDM2A KDM4B KDM5B KDM5C KDM7A KGD4 KHDC4 KIAA2013 KIF13A KIF17 KIF23 KIF4A KIFC1 KIR2DL3 KLF7 KLK11 KMT2D KMT5A KMT5B KNTC1 KRAS KRT13 KRT14 KRT16 KRT17 L1CAM LACTB LAGE3 LAMA4 LAMB1 LAMTOR5 LASP1 LAT2 LATS2 LBR LDHA LENG1 LENG8 LENG9 LETMD1 LILRA2 LILRB2 LILRB3 LILRB5 LIMK2 LIN54 LIN7A LIPM LIPN LITAF LMO4 LMTK1 LMTK2 LOC102724594 LPCAT2 LPGAT1 LRFN1 LRMDA LRP3 LRRC25 LRRC34 LRRC75A LRRK1 LSM12 LTB4R LTN1 LY96 LYN LYPLA1 LYST LYZ MADD MAGIX MAMLD1 MANBA MANSC1 MAP1LC3B MAP1LC3B2 MAP2K3 MAP3K11 MAP3K12 MAP3K2 MAP3K20 MAP3K8 MAPK1 MAPK13 MAPK14 MAPK1IP1L MAPK8IP3 MARCKS MARK3 MAST2 MASTL MBD2 MBD6 MBOAT1 MBOAT7 MBP MCL1 MCTP1 MCTP2 MED1 MED12 MED12L MED13 MED14 MED16 MED17 MED28 MED31 MED4 MED6 MEF2B MEGF9 MERTK MESP1 MFN1 MFN2 MFSD6L MGAT4B MGLL MIDN MIIP MINAR1 MINDY1 MISP3 MKLN1 MKRN1 MKRN2 MLH1 MMADHC MME MMGT1 MNDA MOSPD1 MOSPD2 MOXD1 MPP1 MPPE1 MRAP2 MRE11 MROH7 MS4A14 MS4A2 MS4A3 MS4A6A MSL1 MSL3 MSRB1 MSS51 MTHFR MTM1 MTMR14 MTMR6 MTREX MTRF1L MVB12B MX2 MYBL2 MYBPC3 MYBPHL MYD88 MYL6 MYNN MYO18A MYO1G MYO7B NAA10 NADK NAMPT NAPG NBR1 NCF4 NCKAP1L NCOA6 NCR3 NDST1 NDST2 NDUFAF7 NDUFB5 NDUFS1 NECTIN1 NECTIN2 NEDD1 NEK6 NEK9 NELFB NELFE NEU1 NEURL2 NF1 NFAM1 NFE2 NFIC NFIL3 NFKB2 NFRKB NFU1 NHLRC1 NIBAN1 NIN NINJ1 NINJ2 NIPAL2 NIPSNAP3A NKG7 NLRC4 NLRP12 NLRX1 NMNAT1 NMRK1 NOAZFP NOP10 NOTCH1 NPHP3 NPL NQO2 NR1I3 NR6A1 NRDC NSRP1 NT5C2 NUCB1 NUDCD2 NUDT21 NUMB NUP214 NUP37 OCRL ODAD3 ODR4 OGA OGDH OGG1 OLR1 OOSP1 OR52K1 OR52W1 ORC2 ORMDL2 OSBPL5 OSGIN2 OTUD5 P2RX1 P2RY14 P2RY2 P2RY6 P4HB PABIR2 PABPN1 PADI2 PADI4 PAF1 PAK2 PAPSS2 PAQR7 PARK7 PARP14 PARP9 PARPBP PATL1 PAX8 PBRM1 PBX2 PCBP2 PCDHGB6 PCIF1 PCM1 PCOLCE2 PCYT1A PDCD10 PDE1B PDLIM7 PDZD8 PEAK1 PELI1 PEX10 PFDN6 PFKFB2 PGD PGK1 PGLYRP1 PGLYRP4 PGM2 PHF11 PHF6 PHKA2 PI4KB PIGA PIGB PIK3AP1 PIK3CA PIK3R6 PIKFYVE PIM1 PINK1 PIP5K1B PIR PITPNA PIWIL4 PKD1L3 PKNOX1 PLA2G4A PLAU PLAUR PLBD1 PLCB2 PLCD3 PLCD4 PLCG2 PLD1 PLEKHA2 PLIN3 PLK1 PLOD1 PLOD2 PLP2 PLSCR1 PLSCR4 PLTP PLXNB3 PLXNC1 PMPCB PNN PNPLA6 POC5 POLE2 POLI PPA2 PPCS PPEF1 PPFIA1 PPFIA4 PPID PPIG PPIP5K2 PPM1D PPM1F PPP1R12C PPP1R15A PPP1R21 PPP2R5B PPP4C PPP4R1 PPP4R3B PRDM1 PRDM4 PRELP PRICKLE3 PRMT2IP PROK2 PRR12 PRR14 PRRC2A PRSS36 PSEN1 PSMA7 PSMB10 PSMB9 PSMC3IP PSMD2 PSMD7 PSMF1 PSPC1 PSTPIP2 PTAFR PTBP2 PTBP3 PTEN PTGS1 PTGS2 PTH2R PTPN12 PTPN18 PTPN22 PTPRB PTPRE PTTG1 PUS7L PXK PYGL PYGM QPCT R3HCC1L R3HDM1 RAB11FIP1 RAB19 RAB24 RAB27A RAB31 RAB32 RAB35 RAB43 RAB5A RABGEF1 RAD17 RALB RALGAPA2 RANBP2 RAP2C RAPGEFL1 RARS1 RASAL3 RASGRP4 RAVER1 RB1 RBCK1 RBM10 RBM18 RBM22 RBM27 RBM38 RBM39 RBM47 RBM5 RBM6 RBMX RBPJ RBSN RCHY1 RDH5 REEP5 RELB RELL1 RENBP RESF1 RGL2 RGL4 RGS18 RGS2 RHOQ RILPL1 RILPL2 RIN3 RIT1 RLF RLIM RNASEL RNF114 RNF130 RNF135 RNF14 RNF144B RNF145 RNF149 RNF185 RNF20 RNF213 RNF222 RNF24 RNF25 RNF40 RNF41 ROPN1L RP2 RPA2 RPGR RPIA RPL10 RPL19 RPL27A RPN1 RPS27L RPS3A RPS6KA1 RPS9 RRAGD RSKR RSPH1 RSPH3 RTF2 RTL5 RTN3 RUBCNL RUFY1 RUFY2 S100A1 S100A12 S100A14 S100A16 S100A2 S100A7 S100A8 S100A9 S100P SAFB2 SAMD15 SAMSN1 SANBR SAP130 SAP30L SBF2 SBNO2 SCFD1 SCYL2 SDF2 SDHB SEC13 SEC23A SEC23IP SECISBP2 SELENOS SELL SEMA4A SERPINA1 SERPINB1 SERPINB10 SERPINB8 SESN2 SESTD1 SETD1B SETD6 SETDB1 SETX SF1 SF3A3 SF3B2 SFPQ SGK1 SGMS2 SH2D3C SH3RF3 SH3TC2 SHKBP1 SIGLEC10 SIGLEC12 SIGLEC16 SIGLEC5 SIGLEC8 SIGLEC9 SIRPA SIRPB2 SIRT1 SIRT2 SIRT6 SKIC2 SKIL SLA SLC10A1 SLC11A1 SLC12A6 SLC15A2 SLC15A4 SLC16A14 SLC16A3 SLC16A6 SLC17A5 SLC18A2 SLC19A1 SLC22A14 SLC22A15 SLC22A4 SLC25A14 SLC25A3 SLC25A37 SLC25A40 SLC26A8 SLC28A3 SLC2A3 SLC30A6 SLC36A4 SLC37A1 SLC37A3 SLC44A1 SLC45A4 SLC48A1 SLC4A9 SLC6A6 SLC9A4 SLC9A6 SLC9A8 SLCO3A1 SLCO4C1 SLF1 SMAD4 SMARCAL1 SMC2 SMCHD1 SMG5 SMG8 SMIM14 SMIM22 SMNDC1 SMPDL3A SMU1 SNF8 SNRK SNRNP200 SNRNP48 SNX14 SNX19 SNX21 SNX27 SNX32 SNX6 SON SORCS2 SOS2 SP100 SP110 SPAG9 SPAST SPATA1 SPATA32 SPI1 SPINT1 SPNS2 SPOPL SPRED2 SPRY3 SQSTM1 SRGN SRP14 SRP54 SRPK1 SRPRA SRSF9 SSH3 SSR2 SSU72 ST14 ST3GAL2 STAG2 STAM2 STAR STARD8 STAU1 STAU2 STEAP4 STK26 STK38 STK4 STX11 STX12 STX3 STXBP2 STXBP3 STXBP5 STYXL1 SUCNR1 SUCO SUDS3 SUGP2 SULF2 SUMO2 SUPT5H SUPT6H SUSD3 SUV39H2 SUZ12 SVIL SWAP70 SYAP1 SYK SYN1 SYNE1 SYTL3 TAB3 TADA3 TAF1 TAF1D TAGAP TAGLN2 TALDO1 TANGO2 TAPBP TARM1 TARS2 TASL TBC1D1 TBC1D17 TBC1D9B TBKBP1 TBL1X TBXAS1 TCHP TCIRG1 TCN1 TCP11L1 TCP11L2 TECPR2 TERF2 TESK2 TET2 TFE3 TFEB TGM3 THAP1 THNSL2 THOC2 TICRR TIMMDC1 TIMP2 TINF2 TIPRL TIRAP TK2 TKT TLE3 TLR1 TLR4 TLR6 TLR8 TLR9 TM4SF20 TM6SF1 TM9SF4 TMA7 TMC4 TMCC1 TMCC3 TMED2 TMED7 TMED8 TMEM106A TMEM120A TMEM132A TMEM154 TMEM164 TMEM170B TMEM183A TMEM187 TMEM238 TMEM252 TMEM273 TMEM38A TMEM52B TMEM88 TMEM97 TMOD3 TMUB2 TNFAIP2 TNFAIP6 TNFRSF10C TNPO2 TOM1 TOMM40L TOP2A TOP3A TOP3B TOPBP1 TOR1B TOX4 TPD52L2 TPM1 TPMT TRAIP TRAM1 TREM1 TREM2 TREML2 TREX1 TRIM39 TRMT2B TRMT6 TRNAU1AP TRPM6 TRPV1 TRRAP TSEN34 TSFM TSPAN16 TSPO TST TTC1 TTC38 TTC7B TTC8 TTLL3 TTLL7 TUBA4B TUBB TUT7 TWF1 TXN TXNDC2 TYW1B U2AF1 U2AF2 UBA1 UBA3 UBA52 UBAP1 UBAP2L UBE2C UBE2I UBE2J1 UBE2W UBXN4 UBXN6 UFD1 UGGT1 UHMK1 UNC119 UNC93B1 UPF2 USO1 USP32 USP4 VAV1 VCL VCPKMT VDR VEGFA VEPH1 VIPAS39 VLDLR VMP1 VNN1 VPS35L VPS39 VRK3 VSIG10L VSIG4 VSTM1 VSTM2L WAC WAPL WAS WASHC5 WBP11 WDFY3 WDFY4 WDHD1 WDR1 WDR13 WDR26 WDR44 WDR45 WDR55 WDSUB1 WEE1 WFDC1 WHAMM WHR1 WIPF2 WIZ WLS WWP2 XIAP XPNPEP2 XPO6 XRCC2 XRCC5 XRN1 YIPF3 YIPF4 YIPF5 YIPF6 YJU2 YRDC YTHDC2 YWHAZ ZCCHC9 ZFAND2A ZFC3H1 ZFYVE1 ZMAT2 ZMPSTE24 ZMYM2 ZNF140 ZNF142 ZNF143 ZNF180 ZNF200 ZNF324 ZNF333 ZNF335 ZNF33A ZNF35 ZNF397 ZNF41 ZNF417 ZNF429 ZNF430 ZNF438 ZNF487 ZNF516 ZNF518A ZNF586 ZNF622 ZNF628 ZNF630 ZNF655 ZNF687 ZNF7 ZNF791 ZNFX1 ZSCAN25 ZXDC
Column: 41467_2026_72543_MOESM5_ESM.xlsx-genes_with_diff_epi_signature-up_regulated

Genes (390): ABCA13 ABCC6 ABHD4 ACER3 ACSL1 ADAM28 ADAMDEC1 AICDA ALDH3B1 ALPK1 ANGPTL1 ANKRD13A ANKRD33B ANKS1A ANPEP ANXA9 APBB2 ARHGAP24 ARHGAP26 ARHGEF28 ARHGEF4 ARL11 ARSG ASAH1 ASPM ATP11A ATP13A4 ATP7A AVPR2 B3GNT5 BCAT1 BCORL1 BLNK BMP2K BPI BRCA2 BST1 BTNL8 C19orf38 C19orf84 C1orf116 C4BPB C5AR2 C5orf58 CACNA1E CALCOCO2 CARD8 CASS4 CCDC125 CCDC170 CCL24 CCNG2 CCNYL1 CD101 CD300LF CD58 CD86 CDC45 CDCA2 CDCA8 CDK14 CEP295NL CEP55 CES1 CFP CKAP2L CLCN4 CLDND2 CLEC12A CLEC12B CLEC16A CLEC1B CLEC7A CLEC9A CLECL1 CORO1C CR1 CRISP3 CSF2RB CSF3R CSTA CTBP2 CXCR1 CXorf65 CYBB CYP2C8 CYRIA CYSTM1 CYYR1 DACH1 DAPK1 DENND3 DEPDC1 DGAT2 DHRS9 DIPK2B DMXL2 DNER DNMBP DOCK5 DRC7 DSP DZIP1L EAF2 ECT2 EEPD1 EFCAB11 EIF4E3 ENTPD1 ETS2 F12 FAM114A1 FAR2 FBXL5 FCAR FCRL2 FCRL5 FCRLB FFAR2 FKBPL FNDC3B FOSB FPR1 FPR2 FPR3 FRY GAB3 GABARAPL1 GADD45G GALNT3 GAS7 GCA GIT2 GK GLDN GLT1D1 GLUL GPR4 HAS1 HCK HECW2 HLX HMMR HSPA1B IFNAR2 IGF2R IHO1 IL13RA1 IL18 IL18RAP IL1B IL1R2 IMPA2 INHBA IQGAP3 IRAG1 IRAK3 ITGA9 ITGAM JDP2 KCNE5 KCNJ15 KCNJ2 KDM1B KDM3B KIF13A KIF14 KIF1C KIR2DL3 KLF4 KLF7 KLK11 KRT16 KRT17 KYNU LAMB3 LCP2 LGALS3 LILRB2 LILRB3 LILRB5 LIMK2 LITAF LMO2 LOXHD1 LPCAT2 LRFN1 LRMDA LRRK2 LTB4R LYN LYST LYZ MAGIX MAP1LC3B2 MAPK14 MBOAT1 MCTP2 MED12 MED12L MEF2C MGLL MME MMP8 MNDA MPP1 MS4A14 MS4A2 MS4A3 MS4A6A MS4A6E MS4A7 MSL3 MTHFS MVB12B MX2 MYBL2 MYOF NADK NAMPT NCF4 NDST1 NEBL NECTIN2 NECTIN4 NF1 NFKBIZ NHLRC1 NIBAN1 NKG7 NLRP12 NMNAT1 NPL NQO2 NUMB OLR1 OR52W1 P2RY12 P2RY14 P2RY2 PAK1 PALM2AKAP2 PCOLCE2 PDE1B PELI1 PGD PGK1 PHKA2 PIK3AP1 PIK3R6 PIP5K1B PLA2G4A PLAU PLCG2 PLD1 PLIN3 PLXNC1 POLE2 PPEF1 PPP4R1 PRC1 PRDM1 PRKCG PSEN1 PSTPIP2 PTAFR PTGS2 PTH2R PTPN12 QPCT RAB11FIP1 RAB19 RAB27A RAB31 RAB32 RALB RAMP2 RAP2C RASGRP4 RASSF2 RBM47 RCN3 REEP2 RELL1 RILPL1 RIN2 RIN3 RIT1 RNF135 RNF144B RNF149 RNF213 ROPN1L RP2 RPGR RPS9 RRAGD RRM2B RTL5 RUBCNL S100A8 SCN5A SERPINB10 SERPINB2 SGK1 SIGLEC12 SIGLEC5 SIGLEC8 SIRPA SIRPB1 SIRPB2 SIRPD SLC11A1 SLC15A2 SLC15A3 SLC1A3 SLC22A4 SLC25A37 SLC26A8 SLC28A3 SLC2A3 SLC37A3 SLC7A7 SLC9A4 SLC9A6 SLCO3A1 SNX6 SORT1 SPI1 SQSTM1 SRPK1 ST3GAL2 STAG2 STARD8 STEAP4 STK38L STX11 STX3 SUCNR1 SULF2 SVIL SWAP70 SYCP2 SYN1 SYNE1 TAB3 TAF1 TASL TBC1D1 TBXAS1 TCN1 TFE3 TGFBI TGM3 TIMP2 TLE1 TLE4 TLR1 TLR6 TLR8 TMC4 TMCC3 TMEM154 TMEM164 TMEM273 TMEM38A TMEM52B TNFAIP2 TNFAIP6 TNS3 TPX2 TREM1 TREML2 TRPM6 TSEN34 TTC7B TTLL3 UBE2C VCAN VSIG10L VSTM1 WDFY3 WDR44 WLS XPNPEP2 ZNF143 ZNF438 ZNF518A ZNF674 ZNF81
Column: 41467_2026_72543_MOESM9_ESM.xlsx-patient_group_signature_genes-differential_epi-signature_genes_for_each_patient_group

Genes (754): AARS1 AASDH ABCA3 ABCB8 ABCB9 ABCC4 ABHD10 ABHD12 ABLIM3 ACBD6 ACD ACOT7 ACSL6 ACSS1 ACVR2A ACVR2B ADA ADAMTS10 ADARB1 ADIPOR2 ADSS2 AFG2A AFG3L2 AGFG2 AGO2 AGRN AHDC1 AHNAK AIFM3 AIRE AK8 AKAP7 AKR1B1 ALG9 ALKBH3 ALS2CL ANAPC10 ANGEL1 ANKIB1 ANKRD13C ANKRD17 ANKRD23 ANKRD26 ANKRD36 ANKRD39 ANO9 ANP32E AOPEP AP1B1 AP2A2 APBA2 APOH APOL1 ARHGEF7 ARL14EP ARL6IP4 ARMC12 ASAP3 ASCC3 ASPSCR1 ASTL ATG9B ATP10A ATP6V0A2 ATP6V0E2 ATP8B2 ATP9B AXIN2 BAHD1 BAIAP2L2 BCAS4 BCL11B BCL2 BDH1 BEND3 BICDL1 BLCAP BRAT1 BRF1 BTAF1 BTBD2 C10orf143 C17orf67 C19orf12 C20orf204 C2CD2 CACNA1H CACNA1I CALHM2 CAMSAP1 CARD11 CARF CARM1 CARNS1 CARS2 CATSPERQ CBLB CCDC191 CCDC32 CCDC34 CCDC57 CCL28 CCSER2 CD226 CD2AP CD47 CD5 CD6 CD7 CD81 CD99 CDC42BPB CDC50B CDCA4 CDKN1C CEACAM21 CEP135 CEP290 CEP85L CERS4 CFAP206 CFAP298 CFAP410 CFAP70 CFAP77 CFAP99 CFDP1 CGN CHAMP1 CHCHD3 CHCHD6 CHLSN CISD3 CLC CLOCK CLSTN1 CLUH CNNM3 CNNM4 CNOT12 CNOT4 CNST COG5 COQ8A COX14 CPLANE1 CPLANE2 CRIP2 CRTC3 CRYL1 CUL1 CUL3 CUL5 CWC27 CWF19L2 CYB5R5 CYP20A1 DBT DCAF1 DCAF17 DCD DCK DDR1 DDX10 DDX31 DDX54 DEGS2 DENND4C DHFR2 DHRS11 DLGAP3 DMTN DMXL1 DNAAF5 DNAJC1 DNAJC10 DNAJC21 DNAJC24 DNASE2 DNMT1 DOCK10 DOT1L DPH5 DPH7 DRG2 DROSHA DTD1 DTX1 ECHDC1 EDAR EIF3B ELP5 ENOPH1 EPHX2 EPOP EPRS1 EPX ERCC4 ERMP1 ERRFI1 ESPN ESR2 ETNK1 EVA1C EXOC2 EXOC4 EXOSC2 FAAP100 FAIM2 FAM117B FAM171A1 FAM178B FAM220A FARS2 FASN FBRSL1 FBXL16 FBXL6 FBXO31 FCGBP FCMR FECH FGF11 FHIP2B FIGNL1 FIP1L1 FNTB FOXP4 FUT8 FYCO1 FYN FZD2 GADD45GIP1 GARRE1 GAS6 GATA3 GBP4 GCFC2 GEMIN2 GFM1 GIMAP7 GLB1L3 GLO1 GLYAT GNB5 GOPC GP5 GPA33 GPR183 GRAP2 GTPBP4 GUK1 HADH HAT1 HAUS5 HDDC2 HDHD5 HEATR1 HEG1 HEMK1 HERC6 HIP1R HJV HLCS HMBOX1 HOXB9 HPS4 HRAS HS3ST3B1 HSPE1 ICA1L ICOSLG IFFO1 IFT38 IFT74 IFT88 IGSF9B IKZF3 IL15RA IL21R IL7R INPP5D INTS9 IPO5 IRF4 ITFG2 ITGA3 ITPKB ITPR3 JADE2 KANK2 KANSL1 KBTBD8 KCNQ1 KDM4C KIF16B KIF21A KIF22 KLHDC4 KLHL28 KPNA5 L3MBTL2 LANCL1 LARP4 LARS1 LBH LCK LCNL1 LDAH LDLRAP1 LEO1 LETM1 LFNG LHX4 LIG1 LIMA1 LMBRD2 LMF1 LOXL2 LPAR5 LPIN1 LPXN LRFN3 LRRC40 LRRC8A LTBP4 LTK LYAR MACF1 MAD1L1 MAGEH1 MAJIN MAL MAML2 MAN1C1 MAP1A MAP2K5 MAP3K9 MAPDA MAPK11 MAPKAPK3 MAPT MATK MAX MBIP MBNL2 MCM3 MCRIP1 MCUB MEGF8 METAP2 METTL25 MFGE8 MIER2 MIER3 MINPP1 MIPEP MLEC MLLT10 MN1 MOB1B MPHOSPH9 MPRIP MRM1 MRM2 MRPL11 MRPL3 MRPL37 MRPL4 MRPS17 MRPS2 MRPS27 MRPS7 MSANTD3 MSH2 MSI2 MTERF3 MTHFD1 MXRA8 MYBL1 MYCBP2 NAGPA NANOS3 NAPEPLD NDRG1 NDRG2 NDUFAB1 NECAB3 NEURL1 NEURL4 NFATC1 NFATC2 NFATC3 NHERF2 NIPA1 NLRC3 NMT2 NNT NOL4L NOP2 NPAS1 NPHP4 NPRL2 NPW NSMCE4A NSUN3 NT5DC1 NUDT1 NUDT16L1 NUP188 NUP205 NUP210 NUP35 NUP85 OBSCN OCIAD2 ODF2 OGFOD2 OGFOD3 OPRD1 ORC3 OTUD7B OXCT1 PACS1 PACS2 PAIP1 PATJ PCBD1 PCCB PCNT PDCD11 PDGFA PDHX PDIA4 PEBP1 PEMT PEX14 PFKP PGP PHF14 PHF3 PHYH PHYHD1 PIBF1 PIEZO1 PIGH PIK3R2 PIK3R4 PIP5K1C PITPNC1 PITPNM2 PKD1 PLA2G2C PLBD2 PLCG1 PLCXD2 PLEKHA1 PLEKHF1 PLIN2 PLPP6 PNMA1 PNPLA4 PNPT1 POFUT1 POGLUT1 POLK POLR1A POLR2M POLR3H POMT2 POT1 POU2F2 PPARD PPAT PPM1K PPP1R13B PPP1R14A PPP1R16B PPP3CC PRDM11 PRDM15 PRDX1 PRELID3A PRKAR1B PRKCQ PRKDC PRMT1 PRMT7 PRR19 PRR5 PSKH1 PSMD14 PSMG4 PTCD2 PTGDR2 PTGDS PTK6 PTMA PTPN2 PTPN4 PWP2 PYGB QPRT QRFP QSOX2 QTRT2 RAB39A RABL3 RAD1 RAD23A RAD54L2 RALGDS RAMP1 RANBP10 RAP1GDS1 RARG RASA3 RASAL1 RBM19 RBM28 RBM8A RCAN3 RDH11 RFLNA RFTN1 RGS10 RGS3 RGS5 RITA1 RLN3 RNF115 RNF157 RNF187 RPAP1 RPL10A RPLP2 RPTOR RPUSD2 RRP1 RRP15 RTEL1 RTTN RUFY3 RUNX1 RYK S1PR2 SAC3D1 SAPCD2 SATB1 SBK1 SCFD2 SEC14L2 SEH1L SELENBP1 SELENOF SELENOW SEMA4C SENP7 SERINC5 SERPINH1 SFMBT2 SFXN4 SGSH SGSM2 SH3TC1 SHLD1 SHMT1 SHQ1 SIGMAR1 SIK2 SIRPG SKAP1 SKI SKP2 SLAMF6 SLC16A7 SLC18B1 SLC1A2 SLC20A2 SLC25A25 SLC26A11 SLC27A4 SLC2A4 SLC30A7 SLC41A1 SLC4A5 SLC5A2 SLC66A3 SLC7A6 SLFN12L SLFN5 SLX9 SMOX SNCB SNPH SNX25 SOD1 SORBS3 SP140L SPAG6 SPAG7 SPATA20 SPICE1 SPINDOC SPOUT1 SPPL2B SPRYD7 SPSB1 SREBF1 SRFBP1 SRL SRP72 SS18 SSTR3 ST6GAL1 STARD4 STING1 STMN3 STX1A SUCLG2 SUN1 SYCE2 SYN2 SYNJ2 TAAR1 TAF2 TAF4B TASOR2 TASP1 TBC1D15 TCEA3 TCF3 TCF7 TCTN2 TDRD3 TEAD3 TEDC1 TEF TENT4A TESPA1 TEX22 TEX264 TEX29 TFB1M TFB2M TGFB3 THEM4 THOC1 THUMPD2 TIMM44 TLCD2 TLE2 TLE6 TMEM143 TMEM161A TMEM161B TMEM181 TMIGD2 TMTC3 TMTC4 TNFSF12 TNRC6C TOMM20 TOR3A TP53 TP53BP1 TPCN1 TRAPPC6A TRIB2 TRIM47 TSEN54 TSHZ2 TSNARE1 TTC17 TTC27 TTC39B TTC39C TUBA8 TULP4 TUT1 TXNDC16 TYRO3 UAP1 UBE2G2 UBE2Q2 UBE3A UBE3D UBIAD1 UBR3 UBXN2A UCHL3 ULK2 UNC5B UNK URI1 USP20 USP28 USP42 USP45 USP53 UTP15 UTP20 VANGL2 VARS2 VEZT VIPR1 VPS50 VWA8 WASL WDR12 WDR18 WDR20 WDR43 WDR81 WNT7A XXYLT1 XYLT2 YAE1 YAF2 YEATS2 YES1 ZAP70 ZBTB25 ZBTB35 ZBTB4 ZC3H7B ZCCHC4 ZFAND1 ZFP41 ZFP64 ZFPM1 ZHX2 ZMIZ1 ZMYND10 ZMYND11 ZMYND19 ZNF202 ZNF239 ZNF292 ZNF30 ZNF33B ZNF485 ZNF500 ZNF598 ZNF609 ZNF653 ZNF683 ZNF750 ZNF76 ZNF777 ZNF786 ZNF827 ZXDA ZZZ3
Column: 41467_2026_72543_MOESM9_ESM.xlsx-patient_group_signature_genes-Unnamed_1

Paper: PMC13434788 (part 1 of 2)
